Paper: PMC12079202
Gene lists read by software from the paper's tables and supplementary files (Rummagene). Names were converted to human gene symbols, whatever the organism studied; row order is not kept.

Column: ao5c01225.nxml-Table_3-gene_name; ao5c01225.nxml-Table_4-receptor; ao5c01225_si_001.pdf-15-Folder
Genes (14): MAPK14, RELA, TP53, IKBKB, STAT3, MAPK8, TNF, IL6, CHUK, JUN, BCL2, EGFR, AKT1, MAPK1

Column: ao5c01225_si_001.pdf-12-Gene_Name
Genes (40): AR, STAT3, AKT1, IL4, CXCL10, CASP3, BCL2, IKBKB, ERBB2, MDM2, HSP90AA1, MAPK1, FOS, IL1B, AHR, TNF, TGFB1, MAPK14, RELA, ESR1, TP53, RXRA, CCND1, CASP8, CXCL8, GSK3B, EGFR, PPARG, CDKN1A, IL6, HIF1A, CDK4, MYC, RAF1, CHUK, STAT1, MAPK8, IL10, NFKBIA, JUN

Column: ao5c01225_si_001.pdf-13-IL1A
Genes (42): IFNG, CD40LG, IGF2, NFE2L2, NR3C1, SERPINE1, HSPA5, NOS3, BIRC5, PTEN, NOS2, ERBB3, GJA1, EDN1, SPP1, XIAP, CDKN2A, MMP9, PPARA, DPP4, BAX, HMOX1, ICAM1, MPO, INSR, IL2, COL1A2, SELE, CCL2, SOD1, RB1, MCL1, CDK2, TNFRSF1B, PTGS2, NQO1, NPM1, NR1I2, VCAM1, MMP2, NR1I3, BCL2L1

Column: ao5c01225_si_001.pdf-14-PIK3CG
Genes (33): F3, CAV1, CYP3A4, RASSF1, G6PD, SLC2A4, EDNRA, ALDH2, ABCA1, ABCC4, UCP2, COL3A1, MET, GSTM1, PCNA, F2, PLAU, ABCG2, CRP, CA2, MMP1, CYP1A1, PCOLCE, ACACA, XDH, CETP, FASN, IGFBP3, THBD, PLAT, SLPI, PON1, CHRM3
